Source: Rummagene, which extracts columns of genes from supplementary tables. Genes are given as human symbols even where the study used another organism, and not in the table's order.

Genes (15): YTHDF2 YTHDF3 IGF2BP2 VIRMA YTHDC2 IGF2BP3 IGF2BP1 METTL14 YTHDC1 RBM15 ALKBH5 WTAP METTL5 ZC3H13 METTL16
Column: MOL2-17-195.nxml--Type
Caption: developed against cancers, such as Rhein [288], meclofenamic acid [289], quercetin [290], entacapone [291], FB2**3**  Candidate compounds targeting m6A regulators for cancer therapyMETTL3FTOALKBH5IGF2BP1IGF2BP2

Genes (5): FTO IGF2BP1 IGF2BP2 ALKBH5 METTL3
Column: MOL2-17-195.nxml--Target

Paper: PMC9892831
